Source: Rummagene, which extracts columns of genes from supplementary tables. Genes are given as human symbols even where the study used another organism, and not in the table's order.

Genes (10): NR1H4 ELOVL7 ESR1 ABCB11 SCD CYP7A1 FASN ESR2 GPER1 ELOVL6
Column: 40104_2025_Article_1161.nxml-Table_2-Genes

Paper: PMC11827151
